Gene lists read by software from the paper's tables and supplementary files (Rummagene). Names were converted to human gene symbols, whatever the organism studied; row order is not kept.

Genes (6): TLR2 SDHA CD274 IL10 TLR4 TLR7
Column: JIR2020-9602576.nxml--Gene_symbol
Caption: primers used in this study (Thermo Fisher Scientific, Carlsbad, California, USA) are listed in **Table 2**  Canine reference and target genes used in this studyTLR2TLR4TLR7IL-10IFN-γPD-L1LOC479750SDHA

Paper: PMC7085842
